Gene lists read by software from the paper's tables and supplementary files (Rummagene). Names were converted to human gene symbols, whatever the organism studied; row order is not kept.

Genes (22): FAS, BCL2, PRKCB, VIP, H1-3, RUNX1T1, PIK3CG, FASLG, PAK5, DCC, CDH1, CDK2, LIN7A, PSMA1, CASP1, IFNG, GHR, BBC3, IGF1, PRKCQ, NOX1, KIT
Column: oncotarget-07-4428-s004.xlsx-Table_S1-Unnamed_2
Caption: [27]. Interestingly, for each miRNA, a set of strongly downregulated, apoptosis-related targets was identified (**Supplementary Table S3**)

Paper: PMC4826216
